Paper: PMC9372556
Source: Rummagene, which extracts columns of genes from supplementary tables. Genes are given as human symbols even where the study used another organism, and not in the table's order.

Column: Table_2.DOCX-0-Gene_Symbol; Table_1.XLSX-hubgene-Symbol
Caption: that the expression of GABRD was significantly associated with the hazard ratio of COAD (**Supplementary Table 2**)  Click here for additional data file
Genes (7): BCHE, CYP3A4, GABRD, GABRP, HSD17B2, PGR, SLC6A3
